Paper: PMC7221502
Gene lists read by software from the paper's tables and supplementary files (Rummagene). Names were converted to human gene symbols, whatever the organism studied; row order is not kept.

Column: bgz154_suppl_supplementary_data_2.xls-up_and_down-Unnamed_13
Caption: screening criteria, we found a total of 157 upregulated circRNAs and 161 downregulated circRNAs (**Supplementary File 2**)  Click here for additional data file
Genes (266): TMEM165, MAGEA3, SLC4A7, PARN, UGGT2, ARPIN, CLSPN, RNF213, RBCK1, MRPS24, BICD2, FBXL5, DAZAP1, MED1, UBR5, ICAM1, SMG5, ACP6, ARHGEF10, ASB3, WDFY1, PRPSAP2, SS18, ITGB7, NSUN2, N4BP1, PTPRU, TATDN3, RTEL1, RXRA, TMEM225B, RERE, HNRNPA1L3, TNC, SENP5, SCARA3, DLG1, JUP, MT-ND5, SETDB2, AURKB, PPP1R12A, SENP2, CACNA1C, MRPS35, LRBA, USP36, CCNYL1, KPNB1, R3HDM1, RAN, ADAMTS6, UBXN6, BCAT2, DTNB, ARHGEF19, ATP6V1C1, SCN8A, NRXN3, NAA15, POLQ, PUM3, SATB2, TTLL5, ZBTB25, POLB, TP63, TSLIG3A, FBLIM1, TMTC2, SETD2, DOCK1, RPL39, UBA52, LTBP4, KANK2, COG5, PGS1, NSMCE2, SERAC1, FBXL18, DCTN4, BAZ1B, ADARB1, MTO1, MIB1, GPHN, UCP2, ZNF292, MINK1, MET, HELQ, TRIM28, CAPN2, AP4S1, RPS14, CAPRIN1, ATOX1, NFU1, TRIM2, RPLP1, PARP4, MAPKBP1, POLG2, NDC80, VIRMA, NPAS2, PRKCB, AHNAK2, KLHL20, HABP4, DOP1B, SMARCC2, ZC3HC1, BRCA2, SSBP3, ZZEF1, XXYLT1, ZNF638, ACACA, ZCCHC7, C2CD2, TERF2, CCT5, KEAP1, REV1, PTGES3, PRKDC, TFG, MCM9, PDE4D, FAM107B, SULT1A3, VAT1L, AHI1, KLHL25, THEMIS2, PRRC2B, CHAF1A, LRIG1, ZNF544, ZC3H13, ITFG2, DNPH1, SHC3, E2F2, EDA2R, MLH3, ATP5MC1, TTC31, TMEM245, CD40, RFX3, EFTUD2, DDX55, CDC42BPB, EPS15L1, MAP4K1, EDC3, HTT, EVA1C, CDK17, FABP6, MTERF4, NMRAL1, CNN3, USP9Y, ANKRD11, UBC, MYL9, ARID4A, UBQLN1, TRIP12, KIF18B, AKNAD1, GNB1, PREX1, PPT1, DNAJC11, PLCL2, KRABD5, GRWD1, PTK2, ELF2, ABR, UBAP2, GRHPR, SMARCC1, NBPF10, RFX8, CES2, ATP13A1, BCL7A, RIF1, NHSL1, HNRNPH3, CMSS1, GTF3C1, NDUFS3, SMAD2, ANKAR, CDC40, EPB41, HACE1, APBB1IP, RDH11, GRM4, FANCA, SNRPN, CDCA5, DYNC2I1, NRIP1, IFNLR1, CDIN1, ANO5, RALGPS1, ESYT2, FAM193B, MLF2, PRKCE, SMURF2, ATP2A2, LAPTM4A, VPS18, GNB1L, KIAA1549L, SNX9, ALMS1, FLOT2, PPARGC1B, NOX4, RIMS2, ADPGK, TSG101, BRWD1, BNIP3L, RBM26, XPR1, WSB1, ZNF236, BRWD3, MGLL, DENND5A, JADE3, SMAD7, PHRF1, RTN1, CSNK1G1, RNF121, EML1, PHGDH, POLA2, TET3, CLK3, RBPMS2, UBA7, TUBGCP5, RPL27A, ABCC1, CUL4A, KATNAL1, PDPN, GLUL, STIM1, DBF4B, PPWD1

Column: bgz154_suppl_supplementary_data_2.xls-up_T_vs_N-Unnamed_13; bgz154_suppl_supplementary_data_2.xls-up-GeneSymbol
Caption: screening criteria, we found a total of 157 upregulated circRNAs and 161 downregulated circRNAs (**Supplementary File 2**)  Click here for additional data file
Genes (129): RNF213, UBAP2, GNB1L, ATP6V1C1, SMAD7, ELF2, CHAF1A, MLF2, EPB41, BICD2, LAPTM4A, RAN, MTERF4, ZNF544, ANKAR, TATDN3, ARID4A, EDC3, PREX1, UBXN6, CAPN2, SMURF2, RDH11, SCN8A, CD40, PHGDH, MLH3, DOCK1, BRWD3, SMG5, BRWD1, UBR5, CDCA5, PRKCE, PARP4, UGGT2, PRRC2B, STIM1, MCM9, REV1, PRKDC, E2F2, ARPIN, KANK2, DCTN4, UBA7, KIAA1549L, SNRPN, ARHGEF19, KEAP1, GRWD1, VIRMA, MET, MAPKBP1, THEMIS2, EPS15L1, FAM193B, RFX3, HNRNPH3, TMTC2, KLHL25, RPS14, TTLL5, JUP, MIB1, TMEM165, EVA1C, TTC31, TSLIG3A, USP9Y, AKNAD1, SATB2, ADAMTS6, PDE4D, VAT1L, GRM4, LRBA, UCP2, ACACA, CUL4A, ICAM1, FLOT2, MINK1, VPS18, RBCK1, MT-ND5, KLHL20, C2CD2, RBM26, BAZ1B, HTT, PTGES3, KATNAL1, GRHPR, SNX9, FBLIM1, FABP6, ATP5MC1, HNRNPA1L3, ATP13A1, XPR1, NOX4, POLQ, MTO1, PPARGC1B, IFNLR1, DNAJC11, SMARCC2, GTF3C1, ZNF638, CSNK1G1, WDFY1, RERE, COG5, RBPMS2, DTNB, AHNAK2, SHC3, PGS1, AURKB, PHRF1, ADPGK, UBQLN1, PRPSAP2, PPWD1, DDX55, AHI1, ITFG2, ACP6

Column: bgz154_suppl_supplementary_data_2.xls-down_T_vs_N-Unnamed_13; bgz154_suppl_supplementary_data_2.xls-down-GeneSymbol
Caption: screening criteria, we found a total of 157 upregulated circRNAs and 161 downregulated circRNAs (**Supplementary File 2**)  Click here for additional data file
Genes (144): NFU1, NDUFS3, ESYT2, CDK17, NRXN3, XXYLT1, TMEM225B, ANO5, ABCC1, PTK2, EFTUD2, ZNF236, EDA2R, ZC3H13, SENP2, SSBP3, NOX4, ATP13A1, RPL39, CACNA1C, RPLP1, CCNYL1, RPS14, CDC42BPB, SETD2, DAZAP1, USP36, BRCA2, RALGPS1, ZCCHC7, PTPRU, FAM107B, PARN, SS18, SMAD2, GRHPR, PDPN, KPNB1, SMARCC1, TMEM245, DYNC2I1, GLUL, GPHN, SCARA3, CCT5, JADE3, NMRAL1, MRPS35, R3HDM1, LRIG1, ANKRD11, RTEL1, POLB, DLG1, RPL27A, POLG2, ARHGEF10, NPAS2, PPT1, NAA15, SULT1A3, HABP4, PLCL2, ZC3HC1, NSUN2, ABR, MGLL, HACE1, BNIP3L, MAGEA3, PUM3, CMSS1, NBPF10, SLC4A7, BCL7A, ADARB1, NSMCE2, HELQ, TET3, N4BP1, FBXL5, ITGB7, PRKCB, UBC, KIF18B, RNF121, RTN1, LTBP4, ASB3, DENND5A, CDC40, NRIP1, SERAC1, PPP1R12A, TRIM28, NDC80, AP4S1, MYL9, RFX8, TERF2, ZZEF1, CLK3, TSG101, POLA2, SENP5, CDIN1, UBQLN1, TP63, TRIP12, TFG, ATOX1, RIMS2, FANCA, BCAT2, BAZ1B, MAP4K1, DBF4B, NHSL1, CAPRIN1, MED1, TUBGCP5, GNB1, DOP1B, ALMS1, ZNF292, MRPS24, CNN3, CES2, RXRA, APBB1IP, UBA52, SATB2, SETDB2, DNPH1, ZBTB25, CLSPN, TNC, KRABD5, ATP2A2, TRIM2, WSB1, FBXL18, RIF1, EML1

Column: bgz154_suppl_supplementary_data_2.xls-up-M-GeneSymbol
Caption: screening criteria, we found a total of 157 upregulated circRNAs and 161 downregulated circRNAs (**Supplementary File 2**)  Click here for additional data file
Genes (128): PHRF1, MTERF4, IFNLR1, RBPMS2, TMTC2, AURKB, FAM193B, PDE4D, SMARCC2, BAZ1B, SATB2, EPS15L1, CD40, C2CD2, PGS1, EPB41, ANKAR, MIB1, USP9Y, UBQLN1, VIRMA, SHC3, UCP2, RNF213, KEAP1, SMURF2, CAPN2, CUL4A, RBM26, GRWD1, RDH11, VAT1L, VPS18, UBA7, ACACA, GRM4, PHGDH, PRPSAP2, ZNF544, RFX3, ATP6V1C1, WDFY1, FBLIM1, JUP, ARPIN, PREX1, ATP5MC1, EDC3, UGGT2, LAPTM4A, DCTN4, MCM9, HNRNPA1L3, DNAJC11, GTF3C1, RPS14, TSLIG3A, PRKDC, UBAP2, CDCA5, DOCK1, ITFG2, RERE, PRRC2B, TATDN3, NOX4, KATNAL1, SCN8A, ELF2, CSNK1G1, PPWD1, COG5, ADPGK, ACP6, CHAF1A, ATP13A1, HNRNPH3, TTC31, KLHL25, KANK2, UBR5, STIM1, REV1, RAN, ADAMTS6, BRWD3, AKNAD1, HTT, PPARGC1B, FABP6, MET, MLH3, GNB1L, SNRPN, BRWD1, TMEM165, MTO1, LRBA, MINK1, E2F2, AHNAK2, FLOT2, RBCK1, GRHPR, ARID4A, XPR1, ICAM1, UBXN6, PRKCE, TTLL5, SNX9, KLHL20, EVA1C, BICD2, MAPKBP1, DDX55, SMAD7, KIAA1549L, SMG5, THEMIS2, DTNB, ARHGEF19, PARP4, MLF2, ZNF638, PTGES3, POLQ, AHI1

Column: bgz154_suppl_supplementary_data_2.xls-circbase-up-GeneSymbol
Caption: screening criteria, we found a total of 157 upregulated circRNAs and 161 downregulated circRNAs (**Supplementary File 2**)  Click here for additional data file
Genes (109): KLHL20, VPS18, EPB41, SCN8A, ARHGEF19, RBCK1, AHI1, STIM1, UBR5, AURKB, TMTC2, COG5, EPS15L1, WDFY1, UCP2, KLHL25, ATP13A1, HNRNPH3, LAPTM4A, UBAP2, SMARCC2, PRKDC, MTO1, JUP, THEMIS2, BRWD3, USP9Y, GRHPR, CDCA5, CAPN2, KANK2, VAT1L, GRWD1, DCTN4, ADPGK, TMEM165, MAPKBP1, UBA7, FBLIM1, KATNAL1, E2F2, ACP6, PARP4, RPS14, DDX55, TTC31, KEAP1, VIRMA, NOX4, RBM26, DNAJC11, MLH3, ATP5MC1, ACACA, SMURF2, MINK1, IFNLR1, PTGES3, C2CD2, UGGT2, ZNF544, RDH11, TTLL5, TSLIG3A, GTF3C1, AKNAD1, POLQ, LRBA, SATB2, BRWD1, FABP6, SMAD7, PDE4D, ITFG2, ARID4A, HNRNPA1L3, ATP6V1C1, RERE, PHGDH, SNX9, BICD2, SHC3, AHNAK2, EDC3, CSNK1G1, GRM4, TATDN3, DOCK1, ZNF638, REV1, ELF2, MET, PPARGC1B, RAN, BAZ1B, PRPSAP2, FAM193B, EVA1C, ARPIN, FLOT2, PPWD1, ADAMTS6, UBQLN1, ICAM1, CUL4A, MLF2, SMG5, RFX3, PREX1

Column: bgz154_suppl_supplementary_data_2.xls-circbase-down-GeneSymbol
Caption: screening criteria, we found a total of 157 upregulated circRNAs and 161 downregulated circRNAs (**Supplementary File 2**)  Click here for additional data file
Genes (111): NSUN2, SETD2, DLG1, TRIM28, SATB2, CLSPN, KRABD5, SS18, PDPN, TUBGCP5, DAZAP1, CCT5, SCARA3, ATOX1, ATP2A2, TMEM245, GLUL, UBA52, FAM107B, UBQLN1, TRIM2, NPAS2, NRIP1, TNC, TP63, BRCA2, ABCC1, PPT1, POLB, RIMS2, SETDB2, NBPF10, EDA2R, RFX8, PRKCB, FBXL18, POLA2, RPL39, NMRAL1, NDUFS3, JADE3, PLCL2, SENP5, WSB1, CACNA1C, MAP4K1, PARN, RPLP1, MRPS35, MYL9, CDK17, EFTUD2, ANO5, RIF1, GNB1, NAA15, ITGB7, DYNC2I1, ZC3HC1, TRIP12, MRPS24, MAGEA3, TET3, XXYLT1, TSG101, CLK3, RNF121, R3HDM1, CAPRIN1, PPP1R12A, CES2, RXRA, RPL27A, USP36, CDC42BPB, RPS14, KPNB1, ADARB1, ZZEF1, SMARCC1, UBC, SMAD2, PTPRU, ALMS1, MGLL, GRHPR, ANKRD11, PUM3, ASB3, BNIP3L, ESYT2, HACE1, HABP4, ZBTB25, DENND5A, LTBP4, FBXL5, CDIN1, ATP13A1, LRIG1, MED1, ZC3H13, CNN3, FANCA, RTEL1, EML1, BCL7A, ZNF236, BCAT2, KIF18B, PTK2
